Paper: PMC10932180
Gene lists read by software from the paper's tables and supplementary files (Rummagene). Names were converted to human gene symbols, whatever the organism studied; row order is not kept.

Column: ijms-25-02887.nxml-Table_1-Gene
Genes (8): CEP290, LCA5, USH2A, MYO7A, RPGR, RP2, IQCB1, PRPF31
